Paper: PMC7458795
Source: Rummagene, which extracts columns of genes from supplementary tables. Genes are given as human symbols even where the study used another organism, and not in the table's order.

Column: in-20-e34-s001.xls-By_wilcox-Supplementary_Table_1_Marker_genes_for_each_cluster_from_the_fresh_sample
Caption: (Fig. 2B). A detailed list of genes up-regulated in each cluster is given in **Supplementary Tables 1**  Supplementary Table 1Marker genes for each cluster from the fresh sample
Genes (1263): ABCD3 ABHD17A ABI1 ABRACL ACAA2 ACAT1 ACOT7 ACP5 ACTB ACTG1 ACTN4 ACTR2 ACTR3 ADA ADH5 ADRM1 ADSL ADTRP AHI1 AHNAK AIF1 AIG1 AIP AKAP13 AKAP17A ALDH3B1 ALDOA ALOX5AP ANAPC11 ANAPC15 ANKRD39 ANKS1B ANP32B ANP32E ANTKMT ANXA1 ANXA11 ANXA2 ANXA5 ANXA6 AP2M1 AP2S1 APBB1IP APH1A APOBEC3C APOBEC3G AQP3 AREG ARF3 ARF5 ARF6 ARHGAP30 ARHGAP9 ARHGDIA ARHGDIB ARID5B ARL16 ARL4C ARL6IP1 ARL6IP4 ARMC7 ARPC1B ARPC2 ARPC3 ARPC4 ARPC5 ARPC5L ARPP19 ARRB2 ASF1B ATG3 ATOX1 ATP1B3 ATP2B1 ATP5F1A ATP5F1B ATP5F1C ATP5F1D ATP5F1E ATP5IF1 ATP5MC2 ATP5MC3 ATP5MF ATP5MG ATP5MJ ATP5PB ATP5PD ATP5PF ATP5PO ATP6V0B ATP6V0D1 ATP6V0E1 ATP6V1E1 ATP6V1F ATXN10 AUP1 AURKAIP1 AURKB B2M B3GAT2 BABAM1 BAK1 BATF BAX BBLN BCAP31 BHLHE40 BIN1 BIN2 BIRC5 BLMH BLOC1S1 BLOC1S2 BLVRA BRK1 BSG BST2 BTG3 BZW1 C11orf21 C12orf75 C16orf54 C1orf162 CA5B CABIN1 CACYBP CADM1 CALM1 CALM2 CALM3 CAMK1 CAMK1D CAP1 CAPG CAPN1 CAPN12 CAPN2 CAPNS1 CAPZA1 CAPZB CARD16 CARD19 CARHSP1 CARS1 CASP1 CASP4 CBX3 CBX5 CCDC107 CCDC167 CCDC28A CCM2 CCNB2 CCND2 CCNDBP1 CCNG2 CCR10 CCR6 CCR7 CCT5 CCT8 CD2 CD27 CD28 CD300A CD37 CD38 CD3D CD3G CD44 CD47 CD5 CD52 CD53 CD58 CD59 CD6 CD63 CD69 CD7 CD70 CD74 CD79B CD82 CD84 CD99 CDC123 CDC25B CDC42 CDCA7 CDK1 CDK11A CDK2AP2 CDKN2A CDKN2C CDKN2D CDKN3 CDT1 CEBPB CENPF CENPM CENPN CEP57 CFL1 CFLAR CGRRF1 CHCHD1 CHCHD2 CHCHD5 CHD9 CHFR CHID1 CHMP1B CHMP2A CHMP4A CHMP4B CHMP5 CIAO2A CIAO2B CITED2 CKLF CKS1B CKS2 CLDND1 CLEC2B CLIC1 CLIC3 CLPP CLTA CLTB CMTM6 CMTM7 CNN2 COMMD3 COMMD4 COMT COPE COPS3 COPS9 COPZ1 CORO1A CORO1B CORO7 COTL1 COX17 COX20 COX5A COX5B COX6A1 COX6B1 COX6C COX7A2 COX7A2L COX7B COX8A COXFA4 CPNE2 CPSF6 CREM CRIP1 CRIP2 CRIPT CSDE1 CSK CSNK1D CSNK2B CST3 CST7 CSTB CTDNEP1 CTDSP1 CTLA4 CTR9 CTSA CTSB CTSC CTSH CTSS CTSW CXCR3 CXCR4 CXCR6 CXXC5 CYBA CYC1 CYRIB CYSLTR1 DAZAP2 DBI DBNL DCTN2 DCTN3 DDAH2 DDIT3 DDIT4 DDRGK1 DDX39A DECR1 DEF6 DEK DENND10 DENND2D DERA DHFR DHRS7 DLD DNAJA1 DNAJB6 DNAJC15 DNAJC9 DNMT1 DNPH1 DOK1 DOK2 DPP3 DR1 DRAP1 DSTN DUSP1 DUSP2 DUSP4 DUT DYNLL1 DYNLRB1 EBP ECH1 EEF1B2 EHMT1 EIF1AY EIF2S2 EIF3A EIF3E EIF3F EIF3I EIF3K EIF4A1 EIF4A3 EIF4E2 EIF4G2 EIF6 ELMO2 ELOB ELOC ELOVL5 EMB EMC7 EML4 EMP3 ENO1 ENSA ENTPD1 EPSTI1 ERGIC1 ERGIC3 ERH ESYT1 ETFA ETFB ETHE1 EVI2B EVL EWSR1 EXOSC1 EZH2 EZR FABP5 FAM107B FAM32A FAM43A FAM89B FANK1 FAS FBXW5 FCER1G FDPS FERMT3 FIBP FKBP1A FKBP2 FKBP3 FKBP8 FLNA FLOT1 FMNL1 FNBP1 FNTA FOS FOSL2 FOXP3 FTH1 FUCA2 FUT7 FXYD1 FXYD5 FXYD7 FYB1 G6PD GABARAPL2 GADD45A GALE GALM GAPDH GATA3 GBP1 GBP2 GBP5 GDI2 GET3 GGCT GHITM GIMAP4 GIMAP6 GIMAP7 GLIPR1 GLIPR2 GLRX GLRX3 GMFG GMNN GNAI2 GNAQ GNAS GNB2 GNG2 GNG5 GNLY GOLGA7 GPAA1 GPR183 GPR65 GPS1 GPSM3 GPX1 GRINA GRK6 GSDMD GSN GSTK1 GSTO1 GTF2A2 GTF2H5 GTF3C6 GUK1 GUSB GYG1 GYPC GZMA GZMK H1-2 H2AJ H2AX H2AZ1 H2AZ2 H3-3A H3-3B H4C3 HACD4 HAUS1 HCLS1 HCST HDAC1 HDIP1 HEBP2 HERPUD1 HIGD2A HIKESHI HINT1 HINT2 HLA-A HLA-B HLA-C HLA-DMA HLA-DPA1 HLA-DPB1 HLA-DQB1 HLA-DRA HLA-DRB1 HLA-DRB5 HLA-E HMGA1 HMGB1 HMGB2 HMGN1 HMGN2 HMGN3 HMOX2 HNRNPA2B1 HNRNPA3 HNRNPD HNRNPF HOPX HPGD HPRT1 HSBP1 HSD17B10 HSH2D HSP90AA1 HSPA8 HSPD1 ICAM3 ICOS ID2 IDH2 IDH3B IER2 IFI16 IFI27L2 IFI35 IFI6 IFITM1 IFITM2 IFITM3 IGBP1 IKZF3 IL10RA IL10RB IL12RB1 IL27RA IL2RA IL2RG IL32 IL4R IL7R ILK INPP1 INPP5K IQGAP2 IRF1 IRF2BP2 ISG15 ISG20 ITGB1 ITGB1BP1 ITGB2 ITGB7 ITM2A ITM2C ITPA JAKMIP1 JAML JPT1 JTB JUN JUNB KAT6B KGD4 KLF10 KLF3 KLF6 KLHDC3 KLRB1 KLRC1 KPNA2 KRT10 LAG3 LAMTOR2 LAMTOR5 LAPTM5 LAT LAT2 LCK LCP1 LDHA LGALS1 LGALS3 LGALS9 LGMN LIMD2 LIMS1 LMAN2 LMNA LMNB1 LPXN LRRFIP1 LSM1 LSM2 LSM3 LSM4 LSM7 LSM8 LSP1 LST1 LTA4H LTAP1 LTB LY6E LYAR LYN MACROH2A1 MAF MAFF MAP1LC3B MAP2K3 MAP3K8 MAP4K1 MAPRE1 MATK MBOAT7 MCL1 MCM5 MCM7 MCRS1 MCUB MDH1 MDH2 MICOS10 MID1IP1 MIDN MIEN1 MKI67 MMADHC MOB1A MPC2 MPG MPST MRPL10 MRPL11 MRPL13 MRPL16 MRPL23 MRPL28 MRPL34 MRPL37 MRPL40 MRPL41 MRPL47 MRPL51 MRPL54 MRPL58 MRPL9 MRPS11 MRPS14 MRPS15 MSN MSRA MT-CO1 MT-CO2 MT-CO3 MT1E MT1X MT2A MTCH2 MTHFD2 MTMR14 MTX1 MVP MXD4 MYADM MYH9 MYL12A MYL12B MYL6 MYL6B MYO1F MYO1G MZT2A MZT2B NAA10 NAA38 NAALADL1 NABP2 NAP1L4 NARF NASP NCOA7 NCOR1 NCOR2 NCR3 NDUFA1 NDUFA10 NDUFA11 NDUFA12 NDUFA13 NDUFA2 NDUFA6 NDUFA8 NDUFA9 NDUFAB1 NDUFB1 NDUFB10 NDUFB11 NDUFB2 NDUFB3 NDUFB4 NDUFB5 NDUFB6 NDUFB7 NDUFB8 NDUFB9 NDUFC2 NDUFS2 NDUFS3 NDUFS6 NDUFS7 NDUFS8 NDUFV2 NEDD8 NFATC3 NFKB2 NFKBIA NFKBID NFYC NHERF1 NIBAN1 NICOL1 NINJ1 NINJ2 NMI NMRK1 NOA1 NOG NONO NOP10 NOSIP NPDC1 NPM1 NQO1 NSMCE1 NT5C NT5C3A NTAN1 NUCB1 NUCB2 NUDT1 NUDT14 NUDT21 NUDT22 NUDT5 NUSAP1 OAS1 OAZ1 OCIAD2 OGDH OLA1 OPTN ORAI2 ORMDL2 OSBPL8 OSTC OSTF1 OTUB1 OXA1L P4HB PABPC1 PAFAH1B1 PARK7 PARP1 PBXIP1 PCBP1 PCLAF PCNA PCSK7 PDCD6 PDE4B PDE6G PDHB PDIA6 PEPD PFDN4 PFKL PFKP PFN1 PGAM1 PGK1 PGLS PHB2 PHF19 PHF5A PI16 PIH1D1 PIM2 PIM3 PIN1 PKM PLAC8 PLIN2 PLP2 PLSCR1 PMAIP1 PMVK PNKP PNRC2 POLR1D POLR2E POLR2G POLR2J POLR2L POMP POP4 POU2AF1 PPIA PPIB PPM1G PPP1CA PPP1CC PPP1R15A PPP1R18 PPP1R7 PPP2CA PPP2R1A PPP2R5C PPP4C PPP6C PRAM1 PRDM1 PRDX1 PRDX2 PRDX3 PRDX5 PRDX6 PRELID1 PRELID3B PRF1 PRMT2IP PRNP PRR13 PRR7 PSMA1 PSMA2 PSMA3 PSMA4 PSMA5 PSMA7 PSMB1 PSMB10 PSMB2 PSMB3 PSMB4 PSMB6 PSMB7 PSMB8 PSMB9 PSMC1 PSMC2 PSMC3 PSMC4 PSMC5 PSMD13 PSMD14 PSMD2 PSMD4 PSMD7 PSMD8 PSME1 PSME2 PSMG2 PTDSS1 PTGDR PTGER2 PTMA PTMS PTP4A3 PTPN18 PTPN2 PTPN7 PTPRC PTRHD1 PTTG1 PXN PYCARD PYM1 RAB10 RAB11A RAB1B RAB27A RAB2A RAB37 RAB5C RAB5IF RAB8A RABAC1 RABGAP1L RAC1 RAC2 RALY RAN RAP1A RAP1B RAP2B RASGRP1 RASSF1 RBCK1 RBM17 RBM3 RBM38 RBM8A RBX1 REEP5 RER1 RGS1 RGS10 RGS19 RGS2 RHBDF2 RHOA RHOC RHOF RHOG RMDN1 RNASEH2B RNASET2 RNF10 RNF166 RNF167 RNF213 RNF7 ROMO1 RORA RPA3 RPL10A RPL11 RPL13 RPL21 RPL22 RPL26L1 RPL3 RPL30 RPL31 RPL32 RPL34 RPL35A RPL38 RPL39 RPL4 RPL5 RPL7 RPL9 RPLP0 RPLP2 RPS10 RPS11 RPS12 RPS13 RPS14 RPS19BP1 RPS20 RPS23 RPS24 RPS25 RPS27A RPS27L RPS28 RPS3 RPS3A RPS5 RPS6 RPS9 RRBP1 RRM1 RRM2 RSL1D1 RSU1 RTF2 RTRAF RUNX2 RUNX3 RUVBL1 S100A10 S100A11 S100A4 S100A6 S1PR1 S1PR4 SAE1 SAMD3 SAMM50 SAR1B SASH3 SAT1 SATB1 SCAND1 SCP2 SDHC SEC11A SEC11C SEC61B SEC61G SELENOS SELENOT SELL SELPLG SERBP1 SERF2 SF3B5 SF3B6 SGSM3 SH2D1A SH2D1B SH3BGRL SH3BGRL3 SH3GLB1 SHKBP1 SIRPG SIT1 SKA2 SKAP1 SKAP2 SLA SLBP SLC16A3 SLC25A3 SLC25A5 SLC25A6 SLC39A4 SLFN5 SMAP1 SMARCE1 SMC2 SMC3 SMC4 SMCO4 SNAPIN SNF8 SNRPA SNRPA1 SNRPB SNRPC SNRPD1 SNRPE SNRPF SNRPG SNU13 SNW1 SNX17 SNX2 SNX3 SNX5 SNX6 SOCS3 SOX4 SPAG7 SPCS1 SPCS2 SPCS3 SPINK2 SPINT2 SPN SPOCK2 SPTAN1 SQOR SRBD1 SRGN SRI SRP14 SRP19 SRP9 SRSF3 SRSF9 SS18L2 SSBP2 SSBP4 SSNA1 SSR3 SSR4 ST13 ST3GAL1 STING1 STK17B STK4 STMN1 STMP1 STOM STOML2 STRAP STX10 STX8 STXBP2 SUB1 SUCLG1 SUGT1 SUMO1 SUMO2 SUSD3 SVBP SYAP1 SYNE2 SYTL1 TADA3 TAGLN2 TALDO1 TAP1 TAPBP TARS3 TBC1D10C TBCA TBCB TC2N TCEA1 TCEA3 TCF7 TCP1 TENT5C TERF2IP TEX264 TEX30 TFDP1 TGFB1 THAP4 THEMIS2 THOC3 THOC7 TIGIT TIMM10 TIMM17B TIMM8B TIMP1 TINF2 TK1 TKT TLE1 TLE5 TM2D3 TM9SF2 TMA7 TMBIM4 TMBIM6 TMCO1 TMED2 TMED9 TMEM123 TMEM160 TMEM167A TMEM179B TMEM183A TMEM243 TMEM256 TMEM258 TMEM50A TMEM59 TMEM9B TMIGD2 TMSB10 TMSB4X TMT1A TNFAIP3 TNFRSF14 TNFRSF18 TNFRSF1B TNFRSF4 TNIP1 TOMM22 TOMM7 TOP2A TPD52 TPGS2 TPI1 TPM3 TPM4 TPST2 TRABD TRADD TRAF3IP3 TRAPPC1 TRAPPC3 TRIB2 TRIM22 TRIM69 TRIR TSC22D3 TSNAX TSPAN2 TSPAN32 TSPAN4 TSPAN5 TSPO TTC38 TTC39C TTLL10 TUBA1A TUBA1B TUBA4A TUBB TUBB4B TUFM TWF2 TXK TXN TXN2 TXNDC17 TXNDC9 TXNIP TXNL1 TXNL4A TYMP TYMS TYROBP UBB UBC UBE2A UBE2C UBE2D2 UBE2D3 UBE2E3 UBE2F UBE2I UBE2J1 UBE2K UBE2L3 UBE2L6 UBE2N UBE2Q2 UBE2S UBL3 UBL5 UBXN1 UCP2 UFC1 UFD1 UGP2 UNC93B1 UPF3A UQCR10 UQCR11 UQCRC1 UQCRC2 UQCRFS1 UQCRH UQCRQ URM1 UTS2 VAMP5 VAMP8 VCF1 VCP VDAC1 VDAC3 VIM VMA21 VPS26B VPS28 VPS29 VSIR WAS WASHC3 WDR1 WDR45 WDR83OS WIPF1 WTAP XCL1 XCL2 XRCC6 XRN2 YBX1 YPEL3 YWHAB YWHAE YWHAH YWHAQ YWHAZ ZAP70 ZC2HC1A ZCRB1 ZDHHC12 ZFP36L2 ZNF33B ZNF655 ZNF706 ZNF880 ZNHIT1 ZNRD2 ZWINT ZYX

Column: in-20-e34-s002.xls-By_wilcox-Unnamed_6
Caption: genes from each cluster were noted on a heatmap for the fresh sample (Fig. **2**)  Supplementary Table 2Marker genes for each cluster from the cryopreserved/thawed sample
Genes (890): ABI1 ABRACL ACTB ACTG1 ACTN4 ACTR2 ACTR3 ADAM8 ADGRE5 ADPGK ADRM1 ADTRP AHI1 AHSA1 AK2 AKAP17A ALDOA ALOX5AP ANAPC16 ANXA1 ANXA11 ANXA2 ANXA5 AP2M1 AP2S1 AP3S1 APH1A APOBEC3C APOBEC3G AQP3 AREG ARF1 ARF5 ARHGDIA ARHGDIB ARHGEF3 ARL4C ARL6IP1 ARL6IP5 ARL6IP6 ARL8B ARPC1B ARPC2 ARPC3 ARPC4 ARPC5 ARPC5L ARRDC2 ARRDC3 ATF4 ATOX1 ATP1A1 ATP1B3 ATP5F1E ATP5MF ATP5MK ATP5PF ATP6V0B ATP6V0E1 AUP1 B2M BAG3 BANF1 BATF BAX BBLN BCAS2 BCL2A1 BET1 BHLHE40 BIN1 BIN2 BIRC2 BIRC3 BLOC1S1 BLOC1S2 BNIP3 BNIP3L BRK1 BSG BST2 BTG2 BTG3 BZW1 C1orf162 CACYBP CALM3 CALR CAP1 CAPG CAPN2 CAPZA1 CAPZB CARD16 CARD19 CARS1 CASP1 CASP4 CAST CCDC107 CCDC167 CCNC CCND2 CCND3 CCNG1 CCNH CCR6 CCR7 CCT2 CCT4 CD2 CD247 CD44 CD47 CD5 CD52 CD53 CD55 CD58 CD59 CD6 CD63 CD69 CD7 CD74 CD79A CD82 CD83 CD96 CD99 CDC37 CDC37L1 CDC42 CDC42EP3 CDC42SE2 CDK2AP2 CDKN1A CEBPG CFL1 CFLAR CHLSN CHMP4A CHMP4B CHORDC1 CHRAC1 CISD2 CISH CITED2 CKLF CKS2 CLDND1 CLEC2B CLEC2D CLIC1 CLK1 CMC2 CMTM3 CMTM6 CMTM7 CNN2 CNOT1 CNPY3 COMMD6 COMMD7 COPE COPS9 CORO1A CORO1B COTL1 COX17 COX20 COX5A COX6A1 COX7B CREM CRIP1 CSDE1 CSK CSRNP1 CST7 CSTB CTSA CTSC CTSS CTSW CWF19L2 CXCR4 CYBA CYC1 CYCS CYLD CYRIB CYSLTR1 CYTH1 CYTIP DBI DBNL DCTN3 DCXR DDIT3 DDIT4 DDT DDX39A DEDD2 DERL1 DKC1 DNAJA1 DNAJB1 DNAJB11 DNAJB4 DNAJB6 DNAJB9 DNAJC1 DNPH1 DNTTIP2 DOK2 DRAP1 DUSP1 DUSP10 DUSP2 DUT DYNLL1 DYNLRB1 DYNLT3 EBNA1BP2 ECH1 ECHS1 EEF1B2 EEF1D EGR2 EID1 EIF1 EIF3I EIF3L EIF4A1 EIF4G2 EIF5A EIF6 ELF1 ELOB EMB EMP3 ENO1 ENY2 EPC1 EPSTI1 ERH ETFA ETFB EVI2A EVI2B EVL EZR FABP5 FANK1 FARSA FAS FBXW5 FCER1G FERMT3 FIBP FKBP1A FKBP2 FKBP4 FMNL1 FNBP1 FNIP1 FOS FOXP3 FTH1 FUBP1 FUS FXYD5 FYN FYTTD1 GABARAPL1 GABARAPL2 GABPB1 GADD45B GALM GAPDH GATA3 GBP1 GBP5 GCHFR GET3 GIMAP1 GIMAP4 GIMAP6 GIMAP7 GLIPR2 GLRX GMFG GNA15 GNG5 GOLT1B GPBP1 GPR171 GPR183 GPSM3 GPX1 GRAP2 GRINA GSDMD GSTK1 GSTP1 GTF3C6 GUK1 H2AZ1 H2AZ2 H3-3A H3-3B HAPLN3 HAUS1 HAUS3 HBP1 HCLS1 HERPUD1 HIGD2A HINT1 HLA-A HLA-B HLA-C HLA-DPA1 HLA-DPB1 HLA-DQA1 HLA-DQB1 HLA-DRA HLA-DRB1 HLA-DRB5 HMGA1 HMGB1 HMGB2 HNRNPA3 HNRNPC HNRNPDL HNRNPLL HNRNPM HOPX HPGD HSP90AA1 HSP90AB1 HSPA1A HSPA1B HSPA5 HSPA6 HSPA8 HSPA9 HSPB1 HSPD1 HSPE1 HSPH1 HTATIP2 ICAM2 ICAM3 ICOS ID2 ID3 IER2 IER3IP1 IFI27L2 IFI35 IFI6 IFITM1 IFITM2 IFITM3 IFNGR2 IFRD1 IFT25 IL2RA IL2RB IL2RG IL32 IL4R IL7R ILF2 ILK INSIG1 ISG15 ISG20 ITGB1 ITGB2 ITM2A ITM2C JPT1 JUN JUNB JUND KLF10 KLF3 KLF6 KLRB1 KRAS LAIR2 LAMTOR2 LAMTOR5 LAT LAT2 LCK LCP1 LDHA LDHB LEPROTL1 LGALS1 LGALS3 LIMS1 LMNA LPXN LSM4 LSM7 LSP1 LST1 LTB LY6E LY9 LYPLA1 MACROH2A1 MAFF MAGOH MANF MAP1LC3B MAP2K1 MAP3K8 MAP4K1 MAPK1IP1L MBP MED10 MEOX1 METTL9 MFNG MGAT4A MIF MKKS MLLT3 MOB4 MRPL1 MRPL12 MRPL13 MRPL18 MRPL54 MRPS12 MSN MT-ATP6 MT-CO3 MT-CYB MT-ND2 MT-ND4 MT-ND5 MT1X MT2A MTCH1 MTHFD2 MTHFS MX1 MYC MYDGF MYL12A MYL12B MYL6 MYO1G MZT2A NAMPT NANS NAP1L4 NAPA NAXE NBDY NCOA7 NCOR2 NDUFA11 NDUFA12 NDUFA13 NDUFA6 NDUFAF8 NDUFB1 NDUFB2 NDUFB5 NDUFB7 NDUFB8 NDUFC2 NDUFS2 NDUFS6 NDUFS8 NDUFV2 NEDD8 NFKB1 NFKB2 NFKBIA NFKBID NFU1 NHERF1 NHP2 NICOL1 NINJ1 NME1 NOP10 NOP53 NR3C1 NR4A2 NSMCE1 NT5C NUCLEOLIN NUDC NUDT5 NXT1 OAS1 OAZ1 OCIAD2 OPTN ORMDL2 OSTC OSTF1 OTUD5 OXNAD1 P4HA1 P4HB PABPC1 PAFAH1B1 PAPOLA PARK7 PBXIP1 PCED1B PDCD2 PDCL3 PDIA3 PDIA6 PEA15 PFDN5 PFKL PFN1 PGAM1 PGK1 PHF11 PHLDA1 PHPT1 PIK3IP1 PIK3R1 PIM1 PIM2 PIM3 PIN1 PKM PLAC8 PLIN2 PLP2 PMAIP1 PMF1 PNRC1 POLR2J3 POLR2L POMP PPDPF PPIB PPM1G PPP1CA PPP1R15A PPP1R18 PPP1R2 PPP2R5C PPP4C PRDX1 PRDX2 PRDX4 PRDX5 PRELID1 PRKACB PRKRA PRMT1 PRNP PRR13 PSMA1 PSMA2 PSMA4 PSMA6 PSMA7 PSMB1 PSMB10 PSMB3 PSMB6 PSMB7 PSMB8 PSMB9 PSMC5 PSMD14 PSMD4 PSMD8 PSME1 PSME2 PTGER2 PTGER4 PTGES3 PTP4A1 PTPN2 PTPN6 PTPN7 RAB5C RAC1 RAC2 RALY RANBP1 RASAL3 RBM17 RBM39 RBM8A RBPJ RBX1 RCBTB2 REEP5 REXO2 RGCC RGS1 RGS2 RHBDD2 RHNO1 RHOG RIN3 RNASET2 RNF166 RNF181 RNF213 RNH1 RNMT ROMO1 RPL10 RPL10A RPL11 RPL12 RPL13 RPL13A RPL14 RPL18 RPL18A RPL19 RPL21 RPL22 RPL22L1 RPL23A RPL24 RPL26 RPL27 RPL27A RPL28 RPL29 RPL3 RPL30 RPL31 RPL32 RPL34 RPL35A RPL36 RPL36A RPL37 RPL37A RPL38 RPL39 RPL4 RPL5 RPL6 RPL7 RPL9 RPLP0 RPLP2 RPS10 RPS12 RPS13 RPS14 RPS15 RPS15A RPS18 RPS19 RPS20 RPS21 RPS23 RPS24 RPS25 RPS26 RPS27 RPS27A RPS27L RPS28 RPS29 RPS3 RPS3A RPS4X RPS5 RPS6 RPS8 RPS9 RSL1D1 RSRC2 RSU1 RUNX3 S100A10 S100A11 S100A4 S100A6 SAE1 SAMSN1 SAR1B SARAF SAT1 SATB1 SBDS SDCBP SDF2L1 SEC11C SEC61B SEC61G SELENOK SELENOS SELENOT SELPLG SERF2 SERPINB9 SESN3 SET SF3B6 SFT2D1 SH2D2A SH3BGRL SH3BGRL3 SHKBP1 SHMT2 SIT1 SKAP1 SLBP SLC16A3 SLC25A3 SLC25A39 SLC25A5 SLC2A3 SLC50A1 SMCHD1 SMS SNRPB SNX20 SNX3 SOCS1 SOCS2 SOCS3 SOD1 SOD2 SPCS2 SPG21 SPOCK2 SPTSSA SQOR SQSTM1 SRA1 SRGN SRP14 SRP9 SRSF2 SRSF3 SRSF7 SRSF9 SSBP2 STARD3NL STARD7 STAT1 STING1 STIP1 STK17A STMN1 STRAP SUB1 SUMO2 SUMO3 SUN1 SURF4 SUSD3 SYNGR2 SYTL3 SZRD1 TAGAP TAGLN2 TALDO1 TAP1 TARS1 TAX1BP1 TBC1D10C TBCA TBCB TBPL1 TCP1 TECR TENT5C TIFA TIGIT TIMM10B TIMP1 TMED2 TMED9 TMEM109 TMEM120A TMEM123 TMEM167A TMEM205 TMEM208 TMEM222 TMEM258 TMEM50A TMSB10 TMSB4X TNFAIP8 TNFRSF18 TNFRSF1B TNFRSF25 TNFRSF4 TNFSF10 TNIP1 TOMM22 TOMM5 TOMM7 TOX TPI1 TPM3 TPM4 TRADD TRAF1 TRAF4 TRAPPC1 TRAPPC4 TRAPPC6A TRAT1 TRIM22 TRIR TSC22D3 TSEN15 TSPO TSPYL2 TTC39C TUBA1A TUBA1B TUBB TWF2 TXK TXN TXNIP TYMP TYROBP UBB UBC UBE2A UBE2B UBE2D3 UBE2E3 UBE2F UBE2J1 UBE2L6 UBE2N UBL5 UCP2 UFD1 UGP2 UNC119 UQCR11 UQCRQ UTS2 VAMP5 VAMP8 VASP VCF1 VDAC1 VIM WARS1 WDR1 WDR33 WDR46 WDR83OS WIPF1 WTAP XBP1 XCL1 XCL2 YPEL5 YWHAB YWHAH YWHAZ ZC2HC1A ZFAND2A ZFAND5 ZFP36 ZFP36L1 ZFP36L2 ZNF101 ZNF331 ZNF706 ZNHIT1 ZYX
